Paper: PMC11884871
Source: Rummagene, which extracts columns of genes from supplementary tables. Genes are given as human symbols even where the study used another organism, and not in the table's order.

Column: JOG-51-0-s003.xlsx-Sheet1-Unnamed_14
Genes (2135): ABAT, ABCA1, ABCA3, ABCA7, ABCD2, ABCG1, ABI3, ABI3BP, ABL1, ABLIM2, ABR, ACAA1, ACADL, ACBD6, ACOX3, ACOXL, ACSF3, ACTG1, ACTL6B, ACTL9, ACTN2, ACTRT2, ADAM21, ADAMTS16, ADAMTS17, ADAMTS2, ADAMTSL2, ADAP1, ADARB1, ADARB2, ADAT1, ADCYAP1, ADCYAP1R1, ADD2, ADGB, ADGRA1, ADGRD1, ADGRL3, ADGRL4, ADGRV1, ADORA2B, ADPRHL1, ADRA1B, ADRA1D, ADRA2A, ADRB2, ADSS1, AFAP1, AGAP1, AGBL1, AGBL4, AGFG1, AGMAT, AGO1, AGO2, AGPAT1, AGRN, AHCY, AHNAK2, AHRR, AHSG, AHSP, AIFM2, AKAP12, AKAP3, AKAP7, ALCAM, ALK, ALKAL1, ALKAL2, ALKBH3, ALKBH5, ALOX12, ALOX12B, ALOXE3, ALX3, AMPD3, ANK1, ANK2, ANK3, ANKK1, ANKLE1, ANKRD11, ANKRD22, ANKRD34C, ANKRD45, ANKRD53, ANKS1B, ANO3, AOX1, AP3B2, AP3D1, APBA1, APOB, APOL2, AQP11, ARAP2, ARHGAP20, ARHGAP22, ARHGAP40, ARHGDIA, ARHGEF10, ARHGEF18, ARHGEF25, ARHGEF26, ARHGEF4, ARHGEF7, ARID1B, ARID3A, ARL4C, ARNT2, ARPP21, ARRDC4, ARSB, ARSK, ASB18, ASCC1, ASCL1, ASIC1, ASIC2, ASPG, ATF7IP, ATP10A, ATP10B, ATP10D, ATP11A, ATP13A5, ATP1A3, ATP1A4, ATP2A1, ATP2A3, ATP2B2, ATP2C2, ATP4B, ATP8A1, ATP8A2, ATP8B4, ATRNL1, ATXN1, AUTS2, AXDND1, AXIN2, B3GAT1, B3GLCT, B3GNT3, BAHCC1, BARHL1, BARHL2, BARX2, BCL11A, BCL11B, BCL2A1, BCL2L11, BCLAF1, BDNF, BEND4, BEST1, BFSP2, BHLHE22, BHLHE40, BHLHE41, BHMT2, BICC1, BICD1, BICDL2, BIN1, BIN2, BIVM, BLCAP, BLK, BLTP3A, BMP1, BMP10, BMP2, BMP6, BMP7, BMPR1B, BOLL, BPIFA3, BPIFB2, BPIFB4, BRF2, BRINP3, BRSK2, BSG, BSX, BTC, BTN1A1, BTNL2, BTNL3, BTNL9, C10orf90, C11orf21, C11orf87, C12orf42, C14orf39, C17orf67, C1QL2, C1QL3, C1QTNF9B, C1orf216, C1orf52, C1orf94, C20orf96, C22orf31, C2orf69, C2orf76, C5orf24, C5orf58, C8A, CA10, CA13, CA7, CACFD1, CACHD1, CACNA1A, CACNA1B, CACNA1C, CACNA1E, CACNA1H, CACNA1I, CACNA2D1, CACNA2D3, CACNA2D4, CACNG1, CACNG3, CACNG6, CACNG8, CADM1, CADM2, CADPS, CALCB, CALCR, CALN1, CAMK1G, CAMK2A, CAMK2D, CAMKV, CAMTA1, CAND2, CAPN2, CAPS2, CARTPT, CASP4, CASP9, CASQ1, CATSPER1, CAVIN1, CAVIN3, CBFA2T3, CBLC, CBLN1, CBLN2, CBLN4, CBX4, CCDC172, CCDC177, CCDC184, CCDC196, CCDC3, CCDC40, CCDC42, CCK, CCL11, CCL13, CCL16, CCL7, CCN5, CCNA1, CCND2, CCNI2, CD101, CD163L1, CD1A, CD1C, CD1D, CD200R1, CD38, CD44, CD5L, CD8A, CDC42EP2, CDCA7L, CDH10, CDH11, CDH12, CDH13, CDH17, CDH2, CDH23, CDH4, CDH7, CDH8, CDH9, CDK12, CDK17, CDK18, CDK4, CDKN1C, CDYL, CELF2, CELF4, CELSR1, CELSR2, CEMIP, CENPN, CEP15, CEP170B, CERKL, CERS6, CFAP161, CFAP276, CFAP46, CFAP69, CFB, CH25H, CHAT, CHD5, CHL1, CHLSN, CHMP4A, CHP2, CHRM2, CHRM3, CHRNA7, CHST8, CHSY3, CIDEA, CLEC1A, CLEC3A, CLEC4F, CLEC9A, CLIC1, CLIC6, CLIP4, CLMP, CLSTN2, CLXN, CLYBL, CMIP, CMSS1, CMTM7, CMTR1, CNDP2, CNGA3, CNIH1, CNKSR3, CNNM1, CNPY1, CNR1, CNR2, CNTN1, CNTN4, CNTNAP2, CNTNAP4, CNTNAP5, COL11A2, COL15A1, COL19A1, COL1A1, COL22A1, COL23A1, COL25A1, COL26A1, COL4A1, COL5A1, COL6A1, COL6A2, COL6A3, COL9A1, COL9A2, COLEC11, COLGALT1, COLGALT2, COLQ, CPA6, CPB2, CPEB3, CPED1, CPLX1, CPLX2, CPN1, CPNE4, CPSF7, CPT1A, CPVL, CR1L, CR2, CRADD, CRB1, CRB2, CREB3L1, CREB5, CRHBP, CRHR1, CRISP2, CRISPLD1, CRISPLD2, CRMP1, CROT, CRPPA, CRTAC1, CRTC1, CRYBB2, CRYBG2, CRYGA, CRYM, CSGALNACT1, CSMD1, CSMD2, CSMD3, CST9, CST9L, CSTL1, CTDP1, CTNNA2, CTNND2, CTPS1, CTSF, CTTNBP2, CTXN2, CUBN, CUTA, CUX1, CUX2, CWH43, CXCL12, CXCL14, CXCL5, CXCR4, CXXC4, CXXC5, CYBA, CYP19A1, CYP1A1, CYP1B1, CYP24A1, CYP26B1, CYP27A1, CYP2E1, CYP2F1, CYP2J2, CYP2R1, CYP4F3, CYRIA, CYYR1, D2HGDH, DAB1, DACH1, DAD1, DAPK3, DAZL, DBNL, DBX1, DCAF4L2, DCC, DCHS2, DCT, DCTN2, DDC, DDX25, DDX60L, DECR1, DEF6, DEFA3, DEFB115, DEGS1, DEGS2, DENND6B, DEPDC1, DEUP1, DGKB, DGKG, DGKI, DGKQ, DHCR7, DHRS4, DIP2C, DIPK2A, DISP1, DISP2, DKK3, DLC1, DLG2, DLGAP1, DLGAP2, DLX1, DLX4, DLX5, DMRT1, DMRTA2, DNAH10, DNAH11, DNAH17, DNAJB6, DNAJC15, DNAJC5, DNALI1, DNM2, DNM3, DNMT3A, DNMT3L, DOC2B, DOCK10, DOCK2, DOCK4, DOCK7, DOK5, DOK7, DPP10, DPP6, DPT, DPYD, DPYS, DPYSL4, DRC11, DRC4, DRC8, DSCAM, DSCAML1, DSEL, DSPP, DTHD1, DTNA, DTWD2, DUSP2, DUSP22, DUSP3, DUSP4, DUSP6, DUXA, DYNC2I1, DYNLT2, DYNLT5, EBF1, EBF2, EBF3, EBPL, ECE1, ECHDC2, ECI1, ECRG4, EFNA5, EFR3A, EFS, EGR4, EIF2AK2, EIF4E1B, EIPR1, ELAVL2, ELAVL4, ELFN1, ELOVL4, ELSPBP1, EMILIN3, EML6, EN1, EN2, ENGASE, ENTPD4, EOMES, EPHA10, EPHA2, EPHA3, EPHA4, EPHA5, EPHA6, EPHA7, EPHB1, EPHB2, EPHB6, EPHX2, EPHX3, EPM2A, ERBB4, ERC2, ERG, ERICH1, ERICH3, ERICH6B, ESRRB, ESRRG, ETV4, EVC, EVC2, EVI5L, EVPL, EVX1, EVX2, EXD3, EYA3, EYA4, F13B, F3, F7, FABP3, FABP6, FABP9, FAM110B, FAM110C, FAM111A, FAM111B, FAM135B, FAM151B, FAM163A, FAM171A1, FAM171A2, FAM184B, FAM194C, FAM20C, FAM219B, FAM221A, FAM228A, FAM229B, FAM24B, FAM3B, FAM43A, FAM53A, FANCA, FAR1, FBLN7, FBP1, FBRSL1, FBXL14, FBXL16, FBXL7, FBXO39, FBXO44, FCMR, FCRL1, FCRL3, FER1L6, FEV, FEZ1, FEZF1, FEZF2, FFAR4, FGF10, FGF12, FGF14, FGF19, FGF9, FGFR3, FGR, FHOD3, FIGLA, FILIP1, FKBP11, FLG, FLNB, FLOT1, FLRT2, FMN2, FNDC1, FOXA1, FOXA2, FOXB2, FOXE1, FOXE3, FOXF1, FOXG1, FOXI2, FOXK1, FOXN3, FOXP4, FOXQ1, FPR1, FRMD3, FRMD4A, FRS2, FSCB, FSCN2, FSIP1, FST, FUBP1, FUT2, FUT9, FUZ, FXYD7, FYB2, FZD7, FZR1, G3BP1, G3BP2, GAB4, GABBR1, GABRA1, GABRA2, GABRA4, GABRA5, GABRB2, GABRB3, GABRG1, GABRG3, GAD1, GAD2, GAK, GALNT13, GALNT14, GALNT17, GALNT9, GALR1, GALR2, GAPDHS, GARIN5B, GAS2, GASK1A, GATA2, GATA3, GATA4, GATA6, GBX2, GC, GCA, GCK, GCKR, GCM2, GDA, GDAP2, GDF10, GDF6, GDNF, GET4, GFRA1, GFRA2, GGA1, GHITM, GHRHR, GHSR, GIMAP1, GIMAP7, GJB2, GJD2, GKN2, GLB1L2, GLDN, GLI2, GLIS1, GLT1D1, GLT6D1, GLYATL2, GMPPA, GNA12, GNA13, GNAL, GOLGA8A, GPAT4, GPC1, GPC6, GPHB5, GPHN, GPM6A, GPNMB, GPR12, GPR142, GPR62, GPR88, GPRIN1, GPRIN2, GPSM2, GRB10, GREB1, GRIA2, GRIA4, GRID2, GRIK3, GRIK5, GRIN2A, GRIN2B, GRIN3A, GRIN3B, GRK7, GRM1, GRM3, GRM5, GRM6, GRM8, GRP, GSE1, GSTM1, GSTP1, GSX1, GTSF1, GUCA1A, GUCY1A2, GUCY1B1, GXYLT2, H3C12, H3C6, HACD4, HAND2, HAPLN4, HARS2, HBE1, HBM, HCN1, HCN2, HCN4, HDAC4, HDAC9, HDGFL1, HECW1, HECW2, HELT, HELZ2, HEPACAM2, HEXIM1, HEY2, HFE, HGF, HHIPL1, HHLA2, HIC1, HIF3A, HIVEP3, HLA-A, HLA-B, HLA-C, HLA-DMA, HLA-DMB, HLA-DOA, HLA-DOB, HLA-DPA1, HLA-DPB1, HLA-DQA1, HLA-DQA2, HLA-DQB2, HLA-DRA, HLA-DRB1, HLA-DRB5, HLA-F, HLF, HLX, HMGA2, HMGB4, HMHB1, HMX3, HNF4A, HOMER2, HOOK2, HOPX, HOXA10, HOXA2, HOXA3, HOXA4, HOXA6, HOXA9, HOXB8, HOXB9, HOXC10, HOXC11, HOXD1, HOXD10, HOXD11, HOXD12, HOXD13, HOXD3, HOXD8, HOXD9, HPCAL1, HPSE2, HRC, HRH2, HS6ST3, HSD11B1, HSD17B8, HSPA12A, HSPB1, HTR1A, HTR1B, HTR3A, HTR4, IBA57, ICA1, IFFO2, IFNAR1, IFT140, IFT27, IFTAP, IGF1, IGFBP2, IGFBP5, IGSF21, IGSF9B, IKZF1, IL17A, IL18, IL21R, IL33R, IL36G, IL5, IL7, INF2, ING5, INHA, INHBA, INHBB, INO80C, INS-IGF2, INSL6, IP6K2, IPCEF1, IQCE, IQCF2, IQCF3, IQCH, IQSEC3, IRAK3, IRF1, IRF4, IRS1, IRX1, IRX3, IRX6, ISL2, ITGA1, ITGA8, ITGB2, ITIH4, ITPK1, ITPKB, ITPR1, ITPR2, IVD, IVL, IZUMO2, JAKMIP3, JARID2, JPH1, JPH2, JPH3, KBTBD12, KCNA1, KCNA4, KCNAB1, KCNAB2, KCNB2, KCNC1, KCNC2, KCND3, KCNG2, KCNH2, KCNH7, KCNIP1, KCNIP4, KCNJ15, KCNJ2, KCNJ3, KCNJ8, KCNK12, KCNK18, KCNK2, KCNK5, KCNK9, KCNMA1, KCNMB3, KCNN2, KCNQ1, KCNQ3, KCNQ4, KCNQ5, KCNT1, KCNU1, KCNV1, KCTD14, KCTD16, KDM5B, KEL, KHDRBS2, KIAA0319, KIAA0513, KIAA1217, KIAA1549L, KIAA1614, KIF1A, KIF26B, KIF2B, KIRREL3, KL, KLC1, KLF11, KLF12, KLF3, KLF7, KLHDC7B, KLHL1, KLHL35, KLHL41, KLHL5, KLK5, KLK7, KLK9, KNDC1, KNG1, KPRP, KRT1, KRT28, KRTAP11-1, KRTAP13-2, KRTAP21-1, KRTAP3-1, KSR2, KY, LAMA2, LAMC2, LAMP5, LAPTM4A, LBX1, LCE1C, LCE1E, LCE2D, LCE3D, LCE6A, LCK, LCT, LDB2, LDHAL6A, LDHB, LDLRAD4, LEF1, LELP1, LEPR, LGALS3BP, LGI1, LGR5, LHCGR, LHFPL3, LHFPL6, LHX3, LHX5, LHX6, LHX8, LHX9, LILRA3, LIMCH1, LIMS2, LINGO1, LIPE, LIPN, LITAF, LMF1, LMNB2, LMTK2, LMX1A, LMX1B, LOX, LOXHD1, LPCAT1, LPL, LPO, LRAT, LRGUK, LRIG3, LRIT1, LRIT2, LRMDA, LRP1, LRP12, LRP1B, LRP3, LRP5, LRP8, LRRC14B, LRRC18, LRRC34, LRRC3B, LRRC43, LRRC4B, LRRC66, LRRC69, LRRC8B, LRRC8D, LRRC8E, LRRCC1, LRRFIP1, LRWD1, LSAMP, LTBP3, LVRN, LYPD1, LYPD4, LYPD5, LYSMD2, LZTFL1, MACIR, MACROD1, MAD1L1, MAEA, MAGI1, MAGI2, MAMDC2, MAPK8IP1, MARCKS, MATK, MATN4, MAZ, MC1R, MC4R, MCC, MCF2L, MDFI, MDGA1, MDH2, MDP1, ME3, MECOM, MED12L, MED24, MEDAG, MEGF11, MELTF, MEOX2, MEP1B, METAP1D, METAP2, MFHAS1, MGA, MGAT4C, MGAT5B, MGMT, MGRN1, MGST1, MIA2, MICA, MICB, MIER2, MITF, MKNK2, MKX, MMEL1, MMP16, MNS1, MNX1, MOG, MORC1, MORN1, MOV10L1, MPPED1, MPPED2, MPZL2, MS4A1, MSC, MSI2, MSRA, MSTO1, MSX1, MSX2, MTARC2, MTCL3, MTMR7, MTNR1A, MTTP, MTUS2, MTX2, MTX3, MUC2, MUC20, MUC4, MUCL3, MUL1, MVB12B, MX1, MYC, MYF6, MYG1, MYH1, MYH13, MYH14, MYH15, MYH3, MYL5, MYO15B, MYO16, MYO3A, MYO7A, MYO7B, MYO9B, MYOC, MYOD1, MYOM2, MYOM3, MYOZ3, MYT1L, N4BP1, NACC2, NADSYN1, NAGS, NALCN, NALF1, NAPRT, NAT16, NAV1, NAV2, NAV3, NBEA, NCALD, NCAM1, NCAN, NCOA4, NDN, NDRG4, NDST4, NDUFA8, NDUFC1, NECAB1, NEDD4L, NEFH, NEFM, NEK6, NELL1, NELL2, NES, NEURL1B, NEURL4, NEUROD1, NEUROD2, NEUROG1, NFATC1, NFIX, NHLRC4, NINJ2, NIPAL4, NKAIN3, NKAPL, NKX2-1, NKX2-2, NKX2-3, NKX2-4, NKX2-6, NKX3-2, NKX6-1, NKX6-2, NLRP1, NLRP12, NLRP4, NLRP8, NLRP9, NME8, NMNAT2, NMNAT3, NMUR2, NNMT, NNT, NOP56, NOS1, NOTCH3, NOTCH4, NOVA1, NOVA2, NOX3, NOX4, NPBWR1, NPPA, NPR3, NPTX2, NPY1R, NPY2R, NR2E1, NR3C1, NR4A3, NRG1, NRP2, NRXN1, NRXN2, NRXN3, NTM, NTN1, NTRK1, NTRK3, NUDT19, NUMA1, NWD2, NXN, NXPH1, NXPH2, OBSCN, OBSL1, OCA2, OGDHL, OLFM1, OLFML2B, OLIG2, OLIG3, OLR1, ONECUT1, ONECUT2, ONECUT3, OPCML, OPLAH, OR10AG1, OR10H3, OR10K2, OR10Q1, OR10W1, OR11A1, OR13D1, OR14A16, OR14C36, OR14I1, OR1C1, OR1D2, OR1Q1, OR2AK2, OR2G6, OR2H1, OR2H2, OR2L13, OR2L8, OR2M3, OR2M5, OR2T1, OR2T10, OR2T11, OR2T34, OR2T4, OR2T6, OR4A16, OR4C15, OR4C45, OR4C6, OR51F1, OR51G1, OR51Q1, OR51V1, OR52B4, OR52E2, OR52E4, OR52I2, OR52K2, OR5B12, OR5D18, OR5H6, OR5V1, OR6A2, OR6C68, OR6F1, OR6M1, OR7A17, OR7A5, OR8B12, OR8B4, OR8B8, OR8D2, OR8H3, OR8K3, OR8U8, OR9I1, OSBPL6, OSMR, OSR1, OTUD7A, OTX1, OXCT1, P2RX5, P2RX7, P3H2, PACRG, PAK1, PAK2, PAK5, PAMR1, PAPPA2, PARD3, PARD6G, PARP11, PAX2, PAX3, PAX6, PAX7, PAX8, PAX9, PCDH1, PCDH10, PCDH7, PCDH8, PCDH9, PCDHA2, PCDHA6, PCDHA7, PCDHAC1, PCDHB1, PCDHB11, PCDHB14, PCDHB15, PCDHB16, PCDHB3, PCDHB8, PCDHGA2, PCDHGA4, PCDHGB1, PCDHGB5, PCGF3, PCK1, PCK2, PCLAF, PCLO, PCP4L1, PCSK1, PCSK2, PDE11A, PDE1A, PDE1C, PDE4B, PDE4D, PDE4DIP, PDE7A, PDE8B, PDE9A, PDGFD, PDHA2, PDHX, PDIA5, PDX1, PEBP4, PELI2, PENK, PEX11A, PEX5L, PFKM, PFKP, PGBD5, PGR, PHACTR3, PHETA2, PHF7, PHLDA2, PIEZO1, PIF1, PIGQ, PIGZ, PIK3C2G, PIK3CG, PITPNM3, PKIA, PKM, PLAAT1, PLCB1, PLCE1, PLCL1, PLCL2, PLCXD3, PLCZ1, PLD1, PLEC, PLEK2, PLEKHA2, PLIN1, PLIN3, PLOD2, PLPP2, PLPPR1, PLXDC2, PLXNA4, PLXNB2, PM20D1, PMEPA1, PMP22, PNKP, PNLIPRP2, PNMA2, PNMA8B, PNPLA5, PNPLA7, POFUT4, POM121L12, POMT1, PON2, POTEA, POU2AF3, POU3F2, POU4F2, POU4F3, POU6F2, PPAN-P2RY11, PPARG, PPARGC1A, PPFIA2, PPM1B, PPM1F, PPP1R14C, PPP1R3A, PPP1R3B, PPP1R3C, PPP1R9A, PPP2R2C, PPP4R4, PPT2, PRAMEF11, PRDM13, PRDM14, PRDM16, PRDM6, PRDM8, PRKAG2, PRKAG3, PRKAR1B, PRKCA, PRKCB, PRKCQ, PRKCZ, PRKD1, PRKG1, PRKN, PRLHR, PRMT2, PRMT8, PROP1, PROX1, PRR16, PRR23C, PRR5, PRR5-ARHGAP8, PRR5L, PRRX1, PRSS3, PRSS35, PRTG, PSMB9, PSMD5, PTF1A, PTGER1, PTGER2, PTGER3, PTH, PTH2, PTHLH, PTPMT1, PTPN14, PTPRB, PTPRD, PTPRE, PTPRN, PTPRN2, PTPRO, PTPRR, PTPRS, PTPRZ1, PURA, PUS3, PUSL1, PXDC1, PXDN, PXDNL, PXN, PYCARD, PYY, QTGAL, RAB27A, RAB30, RAB32, RAB37, RAB3C, RAB40B, RAB40C, RAB42, RAB5A, RADIL, RAET1L, RAI14, RALYL, RAMP3, RAP1GAP2, RAP2B, RAPGEF3, RARA, RARS1, RASA3, RASGEF1A, RASGRF1, RASSF5, RASSF9, RAX, RBFOX1, RBFOX3, RBM20, RBM24, RBM46, RBP1, RCBTB2, RCCD1, RDH13, REC114, REEP5, REG1B, REG3G, REX1BD, RFLNB, RGR, RGS10, RGS12, RGS13, RGS9BP, RHAG, RIMBP2, RIMS1, RIMS2, RIN1, RIPK4, RIPOR1, RMDN2, RMI2, RMP64, RNF157, RNF168, RNF175, RNF180, RNF182, RNF207, RNF212, RNF39, RNLS, ROBO1, ROBO2, ROBO3, RORA, RPE65, RPH3A, RPH3AL, RPL10L, RPL23A, RPS6KA2, RPTOR, RPUSD1, RSPO2, RSPO3, RSPO4, RSRC2, RTKN, RTN1, RUNDC3A, RUNX2, RUNX3, RUSC1, RXFP3, RYR1, RYR2, S100A14, SALL1, SAMD12, SAMD4A, SARDH, SATB1, SATB2, SCAMP5, SCARA5, SCD, SCD5, SCEL, SCG3, SCN10A, SCN1B, SCN2A, SCN3A, SCN4A, SCN4B, SCN7A, SCN8A, SCN9A, SCOC, SCUBE2, SDR16C5, SDR39U1, SEC14L1, SEC14L4, SEC31B, SEMA3G, SEMA4B, SEMA5A, SEMA6D, SEMG2, SERP2, SERPINA6, SERTM1, SETBP1, SETD6, SEZ6L, SF3B3, SFRP2, SFRP5, SFSWAP, SFT2D3, SGCD, SGIP1, SGK3, SH3BP4, SH3BP5, SH3BP5L, SHANK2, SHH, SHISA3, SHISA6, SHOX2, SHROOM3, SIAH3, SIDT1, SIM1, SIM2, SIRPB1, SIRPG, SIX3, SKAP1, SKI, SKIL, SLC10A2, SLC10A5, SLC12A7, SLC15A1, SLC15A5, SLC16A12, SLC16A14, SLC16A7, SLC16A9, SLC17A1, SLC17A8, SLC18A1, SLC18A2, SLC18A3, SLC19A1, SLC1A2, SLC1A6, SLC20A2, SLC22A10, SLC22A16, SLC22A3, SLC22A4, SLC24A2, SLC24A4, SLC25A16, SLC25A2, SLC25A31, SLC25A42, SLC26A5, SLC27A1, SLC34A2, SLC35F1, SLC38A1, SLC38A8, SLC39A12, SLC39A4, SLC43A2, SLC43A3, SLC45A2, SLC45A4, SLC47A1, SLC4A4, SLC5A12, SLC5A9, SLC67A1, SLC6A1, SLC6A18, SLC6A19, SLC6A20, SLC6A3, SLC6A5, SLC7A13, SLC8A2, SLC9A3, SLC9A9, SLC9D1, SLCO1B3, SLCO1C1, SLCO3A1, SLCO5A1, SLFN11, SLFN12L, SLIT1, SLIT2, SLIT3, SLITRK1, SLITRK3, SLITRK5, SLURP1, SLX9, SMAD3, SMCO1, SMG6, SMIM21, SMIM24, SMIM8, SMOC2, SMOX, SMYD3, SNCA, SNCAIP, SNCB, SNRPN, SNTB1, SNTG1, SNTG2, SNX18, SOD1, SORBS2, SORCS1, SORCS2, SORCS3, SOSTDC1, SOX1, SOX17, SOX21, SOX5, SOX8, SOX9, SP9, SPAG6, SPATA17, SPATC1L, SPATS2, SPDEF, SPECC1, SPEF2, SPG7, SPHKAP, SPINT3, SPMIP8, SPOCK1, SPP1, SPRR2G, SPSB4, SRCIN1, SRD5A2, SREBF1, SRGAP3, SRRM1, SRRM3, SRRM4, SRSF5, SST, SSTR1, SSTR4, SSUH2, ST18, ST6GAL2, ST8SIA1, ST8SIA5, STAB2, STAC, STAMBPL1, STARD13, STATH, STC2, STK32A, STK32B, STK32C, STK38, STMN2, STXBP5L, SUGCT, SULF1, SULT4A1, SUSD5, SV2C, SVIL, SYBU, SYCP2, SYDE1, SYN3, SYNDIG1, SYNE2, SYNE3, SYNPR, SYPL2, SYT10, SYT13, SYT14, SYT2, SYT4, SYT6, TACR1, TAF1L, TAFA1, TAFA2, TAFA5, TAL1, TAMALIN, TAP1, TAPBP, TAS2R39, TBC1D16, TBCD, TBCEL, TBR1, TBX15, TBX18, TBX19, TBX3, TBX4, TBX5, TBXT, TCERG1L, TCF7L1, TCHH, TDRD1, TDRD10, TEAD1, TEAD4, TEDC1, TEKT1, TEKT2, TEKT3, TEKTL1, TENM2, TENM4, TERT, TESPA1, TEX29, TFAP2E, TFF2, TFF3, TGFB1I1, TGFBI, TGOLN2, THAP3, THBS4, THNSL2, THSD4, TINAGL1, TIPE3, TLL2, TLX2, TLX3, TM6SF1, TMC4, TMCC2, TMED7-TICAM2, TMEFF2, TMEM120B, TMEM132C, TMEM132D, TMEM132E, TMEM151A, TMEM163, TMEM176B, TMEM184A, TMEM200C, TMEM240, TMEM25, TMEM26, TMEM273, TMEM45B, TMEM67, TMEM82, TMPRSS11B, TMPRSS3, TMTC1, TNFAIP3, TNFAIP8, TNFRSF19, TNFRSF8, TNFSF11, TNK2, TNNI3, TNP1, TNPO2, TNR, TNRC18, TNS3, TNXB, TOGARAM2, TOPAZ1, TOR4A, TOX2, TOX3, TPH2, TPO, TRANK1, TRAPPC12, TREML2, TRIL, TRIM10, TRIM15, TRIM2, TRIM27, TRIM31, TRIM36, TRIM40, TRIM42, TRIM48, TRIM58, TRIO, TRPC3, TRPM2, TRPM3, TRPM4, TRPS1, TRPV3, TSBP1, TSC22D1, TSNARE1, TSPAN11, TSPAN8, TSPEAR, TSPYL5, TSSK1B, TTC32, TTC39B, TTC9B, TTLL11, TTLL3, TTLL4, TTLL8, TTYH2, TUBA1C, TUBA3C, TUBGCP6, UBASH3A, UBLCP1, UBXN10, UCKL1, UCP1, UGT1A10, UGT2A1, UGT3A1, UNC13A, UNC45B, UNC5CL, UNC5D, UNC79, UNC80, UNCX, UNKL, UPF2, UPK3A, UPP1, UQCR11, URAD, USH2A, USP29, USP34, UTF1, UTP23, UTRN, UVSSA, VAT1L, VAX1, VCAM1, VCAN, VENTX, VGLL2, VGLL4, VILL, VIM, VIPR2, VN1R2, VN1R4, VPS18, VSTM2A, VSTM5, VWA1, VWA3B, VWC2, VWC2L, WASF3, WDFY4, WDR27, WDR64, WDR86, WFDC10B, WFDC12, WFDC8, WFDC9, WFIKKN2, WHRN, WIF1, WNT2, WNT5A, WNT5B, WSB1, WT1, WWOX, XKR6, YIPF7, YPEL3, ZAR1, ZBBX, ZBTB10, ZBTB16, ZBTB20, ZBTB46, ZCWPW1, ZDHHC22, ZEB1, ZEB2, ZFHX4, ZFP42, ZFP90, ZFR2, ZFTA, ZFYVE28, ZIC1, ZIC2, ZIC4, ZIK1, ZMAT4, ZMIZ1, ZNF132, ZNF175, ZNF197, ZNF229, ZNF233, ZNF235, ZNF283, ZNF30, ZNF300, ZNF311, ZNF354B, ZNF365, ZNF385B, ZNF385D, ZNF44, ZNF442, ZNF454, ZNF473, ZNF521, ZNF536, ZNF540, ZNF563, ZNF572, ZNF605, ZNF614, ZNF660, ZNF704, ZNF709, ZNF714, ZNF718, ZNF727, ZNF775, ZNF792, ZNF793, ZNF804B, ZNF875, ZSCAN1, ZSCAN16, ZSCAN30, ZSWIM6, ZYG11B

Column: JOG-51-0-s002.xlsx-DE-OSRGs-Supplementary_Table_2_The_list_of_DE-OSRGs
Genes (151): ABCD1, ACAA1, ACAD9, ACADM, ACADVL, ACHE, ACO1, ACOX2, ACP1, ADRB1, AGTR1, AKR1B1, ALDH9A1, ALKBH2, ALPP, ASPH, BAD, BCL2L1, BMP6, CALR, CAPN3, CASP2, CCL2, CD36, CDC42, CDK2, CDK5, CDKN1A, CHUK, CLEC4A, CNR1, COX5A, CPOX, CREBBP, CTSB, CTSD, CYBA, CYBB, CYGB, CYP11A1, CYP24A1, CYP2E1, DAXX, DBH, DECR1, DNM2, E2F1, EGFR, EIF2AK1, EPO, ETFA, FAM120A, FAS, FKBP4, FLT1, G3BP2, GBA1, GCLM, GFM2, GLA, GLO1, GPX3, GSS, GSTM3, H6PD, HMGCR, HSP90B1, HSPD1, IDH1, IKBKB, ITGAM, ITGB1, ITPR1, KRAS, LEP, LONP1, MAP3K7, MAPK1, MAPK8IP1, MIF, MRPL3, MRPL44, MRPS25, MRPS34, MSRA, NCF1, NDRG1, NDUFAF1, NDUFV1, NFE2L1, NFS1, NPPB, NUDT1, OGDH, OLR1, OXSR1, OXTR, P4HB, PAH, PARK7, PECAM1, PGD, PIK3CG, PLAU, POLR1C, POLRMT, PPP1R15A, PRDX1, PRDX3, PRDX6, PRKAA1, PRKCA, PRKD1, PRKG1, PTPN1, PTPN11, PTS, RAC1, RAC2, RB1, RHOA, RPS27A, RYR1, RYR2, SELP, SERP1, SERPINE1, SERPINF1, SLC17A5, SLC1A3, SLC25A1, SLC25A20, SLC25A4, SMPD1, SNCA, SOD1, TARDBP, TG, TGFB2, TLR4, TP53, TRAF2, TRPV1, TSFM, UCP2, VCAM1, VEGFA, VHL, VIM, VIP, YARS2
